Paper: PMC3157371
Source: Rummagene, which extracts columns of genes from supplementary tables. Genes are given as human symbols even where the study used another organism, and not in the table's order.

Column: pone.0023327.s004.xls-Table_S4-Unnamed_6
Caption: characteristics of all the variants observed in the human glioma mtDNAs are indicated in **Table S4**  Gene locations and functional characteristics of all the variants observed in the human glioma mtDNAs.(XLS)  Click here for additional data file
Genes (13): MT-ND5 MT-ND4 MT-ND1 MT-CO3 MT-ND4L MT-CO2 MT-ND6 MT-ND3 MT-CO1 MT-ATP8 MT-CYB MT-ND2 MT-ATP6

Column: pone.0023327.s004.xls-Table_S4-Unnamed_7
Genes (13): MT-ATP8 MT-ND4L MT-ND2 MT-ND5 MT-ATP6 TBXT MT-ND3 MT-ND4 MT-ND6 MT-CO2 MT-CO1 MT-ND1 MT-CO3
